Paper: PMC2615618
Gene lists read by software from the paper's tables and supplementary files (Rummagene). Names were converted to human gene symbols, whatever the organism studied; row order is not kept.

Column: gkn929.nxml--Symbol
Caption: mRNAs, 10 were found to have at least one hit of the AUF1 motif (**Table 2**)  Reported AUF1 target mRNAs bearing the AU–rich signature motifCCND1CCNB1GADD45ACDKN2AIL8TNFESR1TSPTGS2BCL2
Genes (9): BCL2 CCNB1 CCND1 CDKN2A CXCL8 ESR1 GADD45A PTGS2 TNF
